Source: Rummagene, which extracts columns of genes from supplementary tables. Genes are given as human symbols even where the study used another organism, and not in the table's order.

Genes (318): AAR2, ACIN1, ADAR, AKAP17A, ALYREF, API5, AQR, BCAS2, BUD13, BUD31, C1QBP, CACTIN, CASC3, CCAR1, CCAR2, CCDC97, CD2BP2, CDC40, CDC5L, CDK13, CELF1, CELF2, CELF3, CELF4, CELF6, CLNS1A, CLP1, CPSF1, CPSF2, CPSF3, CPSF7, CRNKL1, CSTF1, CSTF2, CSTF3, CTNNBL1, CWC15, CWC22, CWC27, DAZAP1, DBR1, DCPS, DDX1, DDX20, DDX23, DDX39A, DDX39B, DDX41, DDX46, DDX5, DHX15, DHX16, DHX32, DHX35, DHX38, DHX8, DHX9, DNAJC8, DQX1, DYRK1A, EFTUD2, EIF4A3, ERN1, ESS2, FIP1L1, FRG1, FUS, GCFC2, GEMIN2, GEMIN4, GEMIN5, GEMIN6, GEMIN7, GEMIN8, GPATCH1, GTF2F1, GTF2F2, HELB, HMX2, HNRNPA0, HNRNPA1, HNRNPA1L2, HNRNPA2B1, HNRNPA3, HNRNPC, HNRNPD, HNRNPDL, HNRNPF, HNRNPH1, HNRNPH2, HNRNPH3, HNRNPK, HNRNPL, HNRNPM, HNRNPR, HNRNPU, HNRNPUL1, HSPA8, HTATSF1, ISY1, IVNS1ABP, JMJD6, LGALS3, LMNTD2, LSM2, LSM3, LSM4, LSM5, LSM6, LSM7, LSM8, LUC7L, LUC7L2, LUC7L3, MAGOH, MAGOHB, MBNL1, METTL14, METTL3, MTREX, MYOD1, NCBP1, NCBP2, NCBP2L, NOL3, NONO, NOVA1, NSRP1, NUDT21, OBI1, PABPC1, PABPN1, PAPOLA, PCBP1, PCBP2, PCF11, PDCD7, PHAX, PHF5A, PLRG1, PNN, POLDIP3, POLR2A, POLR2B, POLR2C, POLR2D, POLR2E, POLR2F, POLR2G, POLR2H, POLR2I, POLR2J, POLR2K, POLR2L, PPIE, PPIH, PPIL1, PPIL3, PPP1R8, PPWD1, PQBP1, PRMT5, PRMT7, PRP4K, PRPF18, PRPF19, PRPF3, PRPF31, PRPF38A, PRPF38B, PRPF39, PRPF4, PRPF40A, PRPF40B, PRPF6, PRPF8, PSIP1, PSPC1, PTBP1, PTBP2, PTBP3, PYM1, R3HCC1, R3HCC1L, RALY, RAVER1, RAVER2, RBFOX1, RBFOX2, RBFOX3, RBM10, RBM11, RBM15, RBM15B, RBM17, RBM22, RBM25, RBM28, RBM4, RBM41, RBM42, RBM5, RBM8A, RBMX, RBMX2, RBMY1A1, RBPMS, RHEB, RNPC3, RNPS1, RSRC1, SAP18, SART1, SART3, SCAF11, SCAF8, SETX, SF1, SF3A1, SF3A2, SF3A3, SF3B1, SF3B2, SF3B3, SF3B4, SF3B5, SF3B6, SFPQ, SFSWAP, SLC39A5, SLU7, SMC1A, SMG6, SMN1, SMNDC1, SNRNP200, SNRNP25, SNRNP27, SNRNP35, SNRNP40, SNRNP48, SNRNP70, SNRPA, SNRPA1, SNRPB, SNRPB2, SNRPC, SNRPD1, SNRPD2, SNRPD3, SNRPE, SNRPF, SNRPG, SNRPN, SNU13, SNUPN, SNW1, SPEN, SREK1, SRPK1, SRPK2, SRRM1, SRRM2, SRRM4, SRSF1, SRSF10, SRSF11, SRSF12, SRSF2, SRSF3, SRSF4, SRSF5, SRSF6, SRSF7, SRSF9, STRAP, SUGP1, SYF2, SYNCRIP, TDRD3, TFIP11, TGS1, THRAP3, TIA1, TRA2A, TRA2B, TTF2, TXNL4A, TXNL4B, U2AF1, U2AF1L4, U2AF2, UBL5, UHMK1, UPF1, UPF2, UPF3A, UPF3B, USP39, USP4, USP49, WAC, WBP11, WBP4, WDR77, WDR83, WDR97, WTAP, XAB2, YBX1, YTHDC1, ZCCHC8, ZCRB1, ZFP64, ZMAT2, ZMAT5, ZNF326, ZRSR2
Column: pone.0233380.s015.xlsx-Table4-Supplemental_Table_4; pone.0233380.s013.xlsx-Table2-Unnamed_1
Caption: alterations (mutation, CNV, and expression) of the 319 spliceosome genes in HNSCC using cBioPortal (**S4 Table**)  Overview of the alterations (mutation, CNV, and expression) of the 319 spliceosome genes.(XLSX)  Click here for additional data file

Genes (415): ABI3BP, ABO, ACKR3, ADIRF, AGAP3, AHCY, AIG1, ALDH1A2, ALDH7A1, ALG9, ALS2CL, ANAPC15, ANKFN1, ANKRD49, ANP32E, ANTKMT, AP2S1, APPL2, ASIC5, ASPG, ATAD3C, BAIAP2, BCL11A, BDH1, BDKRB2, BIN1, BOD1L1, BPNT2, BUB3, C14orf119, C19orf53, CAGE1, CBS, CC2D1B, CCDC9, CCDC91, CCL5, CCN6, CCNL1, CD36, CDKN1C, CELSR2, CENPP, CENPW, CENPX, CERS4, CFAP251, CHAMP1, CHI3L1, CHID1, CIBAR1, CIC, CIRSR, CKMT1A, CLDN7, CLIP4, CLK1, COA4, COL17A1, COL9A2, COMMD6, COMTD1, COPS9, COQ4, CORO6, COXFA4L2, CPNE7, CPT1C, CRBN, CRLS1, CSAD, CSF3R, CSNK1D, CSNK1E, CSTPP1, CTDSPL, CUL4A, CYB561A3, CYB5R2, DBP, DCTN4, DDX10, DDX27, DEGS1, DENND1A, DENND4C, DEPDC1, DGLUCY, DISP1, DMKN, DNAH11, DOCK5, DPM1, DYNC1I1, EARS2, EEF1B2, EFCAB10, EI24, EIF3K, EIF4A2, EIF4E2, ELMOD3, ELOC, ENGASE, ENTPD4, EPN3, ESPN, ESPNL, ETFRF1, EXOSC8, F12, FABP6, FASTK, FBXO3, FCGR2C, FHAD1, FHIP2B, FIBCD1, FN1, FOLR3, FRMD4B, FST, FUOM, FZD7, GATA3, GATD3, GCA, GCNT3, GLG1, GMPR2, GNL2, GPR158, GPR160, GPR85, GRHL3, GRTP1, GSDMA, GSTM2, GUK1, H2BC11, HCFC1R1, HEBP2, HGSNAT, HMGA2, HNRNPA2B1, HOMER3, HOMEZ, HOPX, HOXC10, HPS4, HSCB, HSD17B1, HSD17B12, IAH1, IFI27, IFI27L1, IFNLR1, IGFL3, IMMP1L, IMP4, INHBA, ITGB3BP, KCNK9, KCNN4, KCP, KDM2B, KIFC2, KIZ, KLHL42, KLK12, KRT7, KSR1, KXD1, L2HGDH, LAMTOR4, LBHD1, LCK, LGALS1, LGALS9B, LGALS9C, LHPP, LMBR1, LRRC28, LRRC61, LSM5, LSM6, LSM8, MACROD1, MANBAL, MAPK12, MAPK8IP3, MAPK9, MAST4, MBD5, MCF2L, MCM3, MCUB, MDGA1, MELTF, METTL25B, METTL26, METTL5, MICOS13, MOB3B, MOK, MOSPD3, MOV10, MPDU1, MRFAP1, MRPL20, MRPL21, MRPL30, MRPL35, MRPL36, MRPL48, MRPL51, MRPL52, MRPL55, MSLN, MTLN, MTRES1, MTURN, MUC1, MXD3, MYEF2, MYL6B, NDEL1, NDUFA3, NDUFA7, NDUFAF8, NDUFB4, NDUFS4, NDUFV2, NEDD4, NELFCD, NLRP1, NME4, NOP56, NOS1AP, NQO2, NR4A1, NRIP2, NTF4, NUDT8, OAZ3, OLFM2, OPLAH, OSBP2, OSGEP, OSMR, PARD3, PAX9, PCGF1, PDGFC, PDZD2, PEX10, PFKFB4, PGLYRP2, PGS1, PIGF, PIK3CD, PILRB, PIN1, PLA2G4C, PLEK2, PLGRKT, PLLP, PLOD2, PLXNB1, POLB, POLE4, POMT2, POP5, PPIL2, PPP1R14B, PPP1R16A, PPP1R1C, PPP2R5C, PRDM11, PROC, PRPF18, PRR19, PRSS12, PRSS22, PRSS3, PSCA, PSIP1, PSMD6, PTOV1, PTRH1, PYM1, RABEP1, RABGGTB, RAC3, RAMP1, RASGEF1A, RBL2, RBM26, RBM39, REC8, RETREG2, RHBDD3, RHBDF1, RMI2, ROMO1, RPL10A, RPL12, RPL21, RPL26, RPL26L1, RPS19, RPTOR, RPUSD1, RUNX1, RXYLT1, S100A2, S100A4, SCRN3, SCUBE3, SDHAF2, SDR9C7, SERTAD2, SETDB1, SIAH1, SIGIRR, SLC16A5, SLC2A9, SLC33A1, SLC39A11, SLC39A4, SLC41A3, SLC9A3, SLC9A9, SMAGP, SMARCD3, SMIM7, SMYD3, SNCG, SNRPD1, SNRPE, SPAG7, SPCS2, SPINDOC, SPPL2A, SPRED2, SPRTN, SRD5A1, SRRM2, SSBP2, ST6GALNAC4, STARD5, STEAP1B, STX10, SUCLA2, SUMO1, SUSD4, SYT12, TAF1D, TANK, TARBP1, TBCK, TCF3, TESMIN, THYN1, TIMM10B, TIMM8B, TMEM141, TMEM205, TMEM229B, TMEM41B, TMUB2, TNNT1, TOP1MT, TP53AIP1, TPM2, TPPP, TPRG1, TRABD, TRIB2, TRMT1, TSLIG1, TSLIG2, TSPOAP1, TSSC4, TTC32, TTC9C, TTLL11, TUSC3, TXNRD2, UAP1, UBE2B, UCHL3, UPP1, UQCRC2, VPS26C, VPS28, VPS37B, VPS8, WASHC3, WDR90, WFDC2, WNT4, WWOX, ZDHHC1, ZDHHC4, ZFP62, ZFP64, ZMIZ2, ZNF114, ZNF248, ZNF839, ZNHIT1, ZP3, ZRANB3, ZXDC
Column: pone.0233380.s018.xlsx-HPVnegative-Unnamed_7
Caption: ASEs in the TCGA HPV-negative cohort and 210 ASEs in the TCGA HPV-positive cohort (**S7 Table**)  Significant splicing variants in TCGA HPV-negative and -positive cohorts by outlier analysis.(XLSX)  Click here for additional data file

Genes (146): ADA2, ADGRV1, ADH1C, ADIRF, ANAPC4, ANO1, ANP32E, AOPEP, AP1G2, AQP3, ARHGEF1, ARHGEF16, ASS1, ATF7IP2, ATP5F1D, AZIN2, B9D1, BBOX1, BDH1, BTN2A1, CCDC14, CCDC66, CCDC91, CCNL1, CD69, CEL, CFAP410, CHTOP, CKAP5, CLCN7, CLK4, COASY, CRB3, CROCC, CYP27C1, CYP2E1, DDX55, DEPDC1, DGCR8, DGKZ, DOT1L, DVL1, DVL2, EDC4, EDEM2, EIF4H, ERBB3, EXO1, FAM111A, FASTK, FBRSL1, FBXL16, FBXO3, FBXW9, FERMT1, FGD2, FKBP6, FMO1, GCNT3, GGT7, GMPS, GPR158, GSAP, HMGN4, HTRA2, IFI27L1, IZUMO4, KCNAB2, KHDC4, LGALS9C, LOXL4, MAPK11, MBD1, MCOLN3, METTL26, MGME1, MRPL52, MSTO1, MYL6, NDUFA3, NDUFAF6, NDUFS4, NFKBIB, NMD3, NMNAT2, NPEPL1, NPHP4, NR1H3, NRBP2, ORMDL1, OSBP2, PAQR6, PHF20, PHYKPL, PIDD1, PIGO, PPARD, PPP1R14C, PSMC3IP, PSMD13, QKI, RANBP17, RASAL3, RHBDL1, RPE65, RPL13, RPL21, RPS15A, SBF1, SCX, SEC16B, SFXN4, SINHCAF, SLAIN2, SLC15A2, SLC22A1, SLC25A3, SPHK1, SPPL2A, STAG3, SUGCT, SUGP2, TCEA2, TELO2, TEPSIN, TFEC, THUMPD1, TINF2, TMEM120A, TMEM121, TMEM87A, TNFRSF10B, TNK2, TTC14, TXNDC17, UBXN1, ULK3, USP42, WRAP53, ZBED11, ZNF226, ZNF248, ZNF335, ZNF707, ZNF8, ZSCAN25
Column: pone.0233380.s018.xlsx-HPVposotive-Unnamed_7

Genes (14): CPSF1, CPSF7, DBR1, DHX9, HNRNPL, HNRNPLL, PRPF6, PSIP1, RBM4, RSRC1, SNRPN, SRPK2, TRA2B, YTHDC1
Column: pone.0233380.s017.xlsx-Table6-Unnamed_1
Caption: mutational status and copy number variations in each cell lines we used were summarized (**S6 Table**)  The mutational status and copy number variation for interest genes in each cell line we used.(XLSX)  Click here for additional data file

Paper: PMC7241804
